Gene lists read by software from the paper's tables and supplementary files (Rummagene). Names were converted to human gene symbols, whatever the organism studied; row order is not kept.

Genes (33): ANPEP, CD14, CD19, CD200, CD34, CD38, CD44, CD79A, CSF2RA, CSPG4, FZD9, HLA-A, HLA-B, HLA-C, HLA-DRA, HLA-DRB1, ITGA6, ITGB1, ITGB4, KIT, MCAM, MME, NCAM1, NGFR, NT5E, PECAM1, PODXL, PROM1, PTPRC, SOX11, SUSD2, THY1, TM4SF1
Column: bsr036e297.nxml--Markers
Caption: markers, only except for CD13, CD19, CD79A, CD116, CD117, CD133, CD349, SOX11 and TM4SF1 (**Table 2**)  Identification status of the 35 MSCs associated proteins in hFT proteome. *Unidentified: unidentified in this hFT proteome. †N/A: identified but without valid LFQ intensity assignmentMMEANPEPCD14CD19ITGB1PECAM1CD34CD38CD44PTPRCITGA6NCAM1NT5ECD79ATHY1ITGB4ENGCSF2RAKITPROM1MCAMCD200NGFRFZD9HLA-AHLA-BHLA-CHLA-DRAHLA-DRB1ALPLCSPG4PODXLSOX11SUSD2TM4SF1

Genes (35): ALPL, ANPEP, CD14, CD19, CD200, CD34, CD38, CD44, CD79A, CSF2RA, CSPG4, ENG, FZD9, HLA-A, HLA-B, HLA-C, HLA-DRA, HLA-DRB1, ITGA6, ITGB1, ITGB4, KIT, MCAM, MME, NCAM1, NGFR, NT5E, PECAM1, PODXL, PROM1, PTPRC, SOX11, SUSD2, THY1, TM4SF1
Column: bsr036e297.nxml--Gene_Name

Paper: PMC4759609
